Paper: PMC12183871 (part 1 of 5)
Gene lists read by software from the paper's tables and supplementary files (Rummagene). Names were converted to human gene symbols, whatever the organism studied; row order is not kept.

Column: 12933_2025_Article_2749.nxml-Table_2-Ref_Gene
Genes (18): SGMS2, TGFBR2, MAFB, ATG7, HPSE, FOXP1, PIK3R1, CSF1, MAP4K4, BCL6, RIGI, PDE4B, IFNG, CD48, ENPP4, SLC15A4, EDN1, SCAMP1

Column: 12933_2025_2749_MOESM10_ESM.csv--ENSEMBL
Genes (1218): IKZF2, ACOT12, PGAP2, CCDC66, THSD7A, ZNF804A, OSBPL8, LAMTOR4, LYPD4, ZNF254, TP73, IGSF6, SRGAP1, STT3B, ARL15, H1-7, FAM135B, CLEC4E, SIPA1L2, OR10K2, BOD1L1, TRIB1, PFDN4, SCRG1, MRPL48, FARSB, CCDC183, CORO2B, OTOF, SAA1, PRRG4, GAP43, VCAM1, PUS3, NAP1L1, CMYA5, FAM227B, P2RY1, ZBTB40, DUS2, SNX10, DCD, CCER1, FLNB, CA4, CTDP1, RAD51D, ZNF334, SCARB1, USP25, ARFGEF1, MEMO1, SLC15A4, IFNGR1, IFNK, DOK6, HNRNPD, FGFR1, ZNF770, PRR14L, PLXDC2, ADO, CEACAM8, CERS3, RTN4RL2, WDR70, SNX18, ZNF845, YPEL1, NXPE4, NRN1, ZNF541, ARFIP1, ZFYVE16, FAM177A1, FBXO9, SGK3, SNX24, CRYL1, EPAS1, KLHL25, CCDC171, CYP1B1, PPM1B, SLC18A1, LIN7B, RNF217, TRAP1, NTRK3, RBCK1, DAPK2, SPART, GOLT1B, GALNTL6, GRAMD1B, DNAJA2, ATP11B, PKIB, TMEM38A, FOXO3, PTCHD3, SGK1, LILRB5, INSC, CPEB3, MAP4, PREPL, MPO, L1TD1, RNF112, SLC38A10, PTCD2, KRT80, MBOAT4, GK5, LAMB3, FAM228A, HSPBAP1, LIPJ, ST6GAL2, ATP8A2, RNLS, DEFA4, IFT25, STEAP4, LDB2, ULK1, MGMT, ATG16L1, DOCK7, LRRN3, OSTF1, NR3C1, LMNB1, SMIM26, ZNF763, SPAG1, CCDC170, PLAC8, ACOX3, RSRC1, CPAMD8, SCLT1, SRGAP2, SLC1A2, APCS, VPS13A, FRMD3, FABP12, XRCC5, MACROH2A1, MYC, UTF1, PDE3A, FOXO1, C16orf86, PLAAT1, SPEF2, WDFY4, DAW1, CLEC12A, GATA3, CYTH1, CPNE3, HRH1, KANK4, PTPN12, PNPLA1, RAF1, TRAF3IP3, NREP, ATOX1, DUSP16, MMUT, CLRN3, NLRC4, CAMTA1, PLXND1, SAMD12, FNDC3B, NTNG2, CEP162, CXXC4, EDN1, GRAMD2B, SESN3, TNFSF12-TNFSF13, AHNAK, CD48, MYOM1, LBH, CLEC6A, MME, ZBTB37, TCF12, KCTD12, CEP97, JDP2, WDPCP, SCN2B, AP3S2, SCN8A, STIP1, SDHAF3, DIAPH3, PIK3R1, RBM47, ARHGEF4, DTWD1, DACH1, ANP32E, ZDHHC18, S1PR4, DSC1, TGM2, CCDC152, FZD5, CEBPD, ARK2C, LIMK1, CHST1, ADGRL3, RAB2A, ATP2C1, BCL9L, REC8, KANSL1L, KRI1, SCFD2, CCR3, TLR4, TRIM14, FAF1, INSIG1, SLC35A4, SUZ12, RBMS1, LSP1, RGS1, GCNT1, CLDN10, DUT, SCEL, NFAM1, GAS7, TMED4, AKT3, SLC45A4, MDH1, TENM2, TOM1, GAPVD1, BAZ1A, MECOM, TPSD1, FCRL1, SCAP, GPR149, DDX46, ESRP1, REG3G, DHRS9, ARF6, NIPSNAP2, ACTL7B, RIGI, ATAD2, INA, PAK1, RNASET2, EMSY, PKD2L1, FOXN2, TXK, ZSCAN26, SNRNP48, IQGAP1, LYST, GATB, OSBPL3, ZFAND6, GPR132, IQSEC1, AAGAB, BCL2L15, CYP19A1, BCAS2, HELLS, HELQ, TMEM72, ITGA8, CDK3, CIB3, BAZ2B, ZBTB18, RPAP3, OLFM4, TMTC2, LARP1, CLTCL1, ZNF558, KLF6, TNRC6B, STAMBPL1, DEFA1B, SMPDL3B, RAD51B, EXOC4, UBR2, SUPT3H, LILRA2, TBC1D9, ATP8B1, CERT1, LPL, OTULINL, KCNJ15, SYNPO2, STARD3NL, CLMN, BANK1, HDDC2, LMO4, TMEM106B, TBXT, FCHSD2, ECHDC1, MRPL33, KIF14, CCN3, CCNH, NSUN7, EMP2, PIERCE2, CELF3, BNIP5, GYPC, ATG13, CDCA7L, STMN3, CORIN, ARPC2, UTRN, USP46, SMAD7, FCN1, RAD18, CNR1, HAS1, CACNA2D1, WDR47, TENT2, HOMER3, SNCA, SH2D4B, ALCAM, DEXI, LPP, USP15, S100A8, PMF1-BGLAP, G2E3, TTLL5, STPG1, LRRN1, AADAC, RNF7, PIK3R4, TRERF1, KCMF1, SULT1B1, CNTNAP5, RTN4IP1, AGBL3, PCNX1, MYH14, EXOC6, PHF20, CLDN12, PIK3CD, DOCK2, PARP12, CES1, LCMT1, HDAC9, HLX, NOS1, CFAP20DC, EML5, BIK, CYP2R1, CRIP3, GGA2, CD163, CLCA4, INTS15, AGO4, HSD17B2, NMD3, PRTFDC1, IL17RA, KCNK9, CACNA1E, B4GALT5, PRKCH, SLC37A3, PTAFR, ADAMDEC1, CD86, DEF6, TEKT2, IRF8, GCLC, ATP8B4, LCA5, PIAS1, TSHZ1, GAA, MYBPC1, NDUFS5, TRPS1, SAMHD1, UBN2, RTF1, RPS19, SLC30A1, MCL1, SVIP, GPR22, THOC1, KDM7A, PIK3R5, AKTIP, EEA1, PLA2R1, LIMD2, SCG2, PCDH7, SP3, SPATS1, S100A9, SIRPA, STK40, CCL2, LILRB2, KAT6B, SLC35D4, MRPL42, METTL15, NDUFB3, OR10T2, DYNC1I2, KLF7, EXTL2, SBF2, PHACTR3, ATAD1, IFNAR1, INSL5, PDE8B, IFI30, ABCA13, MGAT5, IL36R, PLBD1, PRORP, SUCLG1, SPTAN1, TSC22D1, GOLGA7, MFHAS1, RIPK4, GRID1, CEP192, MIS18BP1, RGMA, TENT5A, SLCO4C1, OLFML2B, SETD7, BICC1, RNPEPL1, RIMS2, EFCAB6, FAM149A, BLTP3B, CUX2, GPR141, GART, BCL2L11, ANKRD6, RPGRIP1, F13A1, BCL2L13, VAV3, STN1, SLC2A5, CHD1L, MYCBP2, GNL2, YEATS4, FBXW2, H3-3A, IGF2BP3, HDAC4, TMC8, TMEM154, KCNG2, MPZL3, CYP3A5, GRIP1, RGS13, ELOA, NTM, LRRK2, TMEM252, BCHE, PRDM7, FMNL3, MCTP2, RIOX2, BACH1, ERICH1, PTPN2, IBTK, GMCL1, LAIR1, HTRA3, TENM4, LYZL2, RAP1GDS1, SERPINB8, DHRS7, SPAG9, TTC39C, AMN, PTGS2, CCSER1, MTRES1, RASSF3, DGCR2, CYP4F3, DAOA, PPM1H, SULF2, PRKG1, PTBP2, MARCKS, CNIH1, VPS54, SH2D3C, PRKAG2, UBE2E2, NKAIN2, KTI12, ATM, NAALADL2, PDE5A, ATP6V1G1, SPRED2, SNRPE, ZNF780A, FABP7, BAIAP3, TBC1D16, ODF2L, KMT5A, TBC1D8, PCSK9, CNR2, KIAA0825, CTSS, UBE2W, DLGAP1, GNAL, FUT8, IRGC, NAMPT, CDH23, NUP58, MARCHF5, YPEL5, BIRC3, MAP3K1, TMC1, JAK2, ALPK1, TULP4, SLC25A34, LRRC25, TAT, MGAM, MINAR1, AMIGO2, NDUFAF1, NDUFAF6, ZNF230, NAGK, SERINC5, LVRN, CPNE4, FOXL2, ZZZ3, CACNG6, DGKB, ZEB1, NCF2, MORN4, FEM1C, SLC4A3, SPMIP10, CRTC3, PRMT2, ZNF608, ARID5B, B3GNT6, ADTRP, WNK1, FHAD1, SH3RF2, ZNF414, DKK1, SORL1, COL23A1, DOCK8, FMOD, KIFBP, TMED10, MAGEF1, GIMAP5, ACVR2A, PTPRD, QPCT, KIFAP3, CALN1, USP38, ANKMY1, ZNF217, IMPA2, ABCC2, ADAMTS3, PRDM1, ATF7IP, ARSJ, IPO8, LYPD6B, SOAT1, CCL20, PRKAR2A, ARHGAP12, NFIA, PHF3, TREML2, NCKAP1L, CDK5R1, C4orf33, SEMA3C, DPPA2, MEF2C, SAMD4A, NRIP1, GLRB, MICU1, TFAP2B, RABGGTA, TRPM3, TMEM71, ICA1L, CTSH, INTS13, HELT, PGCKA1, ITPRIPL1, PDYN, ACP3, GPCPD1, SLC35A1, PPP1R17, SMC3, SHISAL2A, CLEC2L, COL24A1, FABP5, SNX27, HAS3, SLC39A10, ICOS, PLK2, CNNM2, SMG5, CRACDL, HSD17B7, LIX1, HAL, SUCLG2, MARCHF8, DSP, TNFSF4, SLC25A51, ATG3, MYL2, RBL2, MARCO, TBC1D23, FKBP9, KATNIP, DYSF, LRBA, PCSK5, B4GALNT3, BIN1, TSC22D2, HVCN1, CEP57, SDHD, BEND5, CAAP1, PLCB1, CARD6, AGTPBP1, STARD13, ZNF292, CCND2, NADK2, ADAM7, COQ2, PLEKHA5, TANGO6, NT5C2, UACA, SGIP1, PMFBP1, MBIP, ALOX5, ABCA10, RP1, SORCS1, LRRC73, GPR6, INSM2, PROM1, SEC11A, INPP4B, SCAPER, ZNF443, NEUROD1, SMCHD1, EXT1, HCAR1, SLCO2B1, MMP7, PLA2G4A, CEP350, KIAA1217, CPOX, TMEM52B, FCGR2B, CYP4F8, EDIL3, CAMKMT, MEGF9, MIER2, ATL1, ABCC11, EFNA5, FIGNL1, XPO4, SNN, RP1L1, MAN1A1, COL8A2, ANK2, LZTFL1, INTS10, NAV2, FPR1, S100A11, TCF7, RBPJ, MMRN1, MSL1, SLC9A4, HORMAD2, TMEM170B, RGS17, RTN1, SHISA5, DESI2, BCL11B, ABCB11, CCDC149, RNF125, CCDC97, CPD, PDGFC, RAD23B, HDGFL1, KLHL28, MRTFB, CDH5, MAP4K4, AKAP13, TBC1D5, PRLR, AADACL4, ZNF365, BTG1, MPEG1, SPG21, IL15, WLS, LILRB3, OGN, ITPK1, TERF1, NBEA, XXYLT1, PTH2R, APCDD1, ZNF282, GPR84, SPMIP3, RNF152, PPP1R9A, COG2, HACL1, PGLYRP3, NLGN1, BFSP2, S100A12, GNAT3, ZNF146, LIPK, TSEN15, CDK5RAP2, PLA2G4E, METTL9, GZMB, NLRP12, PRLHR, KIAA0319L, SEMA3D, MACROD2, MRPL45, DGKI, CD55, LATS2, CEP95, MADCAM1, POLR3B, SLC8A1, PSMA1, TMEM131, RAB3C, WRN, DPY19L2, ARID1A, SRFBP1, TMEM120B, REC114, KIF13B, CLINT1, MACIR, ACTL9, C8orf34, DIRAS2, AASDH, PIP5K1A, DEPDC1, A2ML1, BRCA2, ANKIB1, KLF4, ENPP6, LRP2, ATP13A4, RPAIN, NACC2, DHRS7B, NETO2, LMBR1, ADHFE1, RNF146, SLC25A39, GRAMD4, ITCH, VAPA, DBF4, ZDHHC6, SPIDR, HTR2A, CPQ, STIM2, SP100, ATL2, FCGRT, VSTM1, SYT8, LBR, DYNC2LI1, GLIS3, KBTBD7, CBY3, CD200R1, TINCR, INSIG2, SPDYC, ORC5, NDUFA12, NFXL1, ATP6V1B2, TSHZ3, PKP4, PLCL1, TIAM2, GIT2, SNRNP27, TTBK2, NDRG1, TCP11L2, LHFPL5, CLEC4A, SLC27A6, MAP3K3, NOC4L, WNT5B, ZNF680, GDI2, CD53, TXNDC12, OGFRL1, MTF1, DENND1A, ZNF552, DCT, OAZ2, PRKN, SHOC2, RAB31, AFAP1, ADAM10, ALKBH3, CFLAR, GLRX, INIP, GNGT2, DOCK9, CSNK1A1L, CTSB, MCTP1, RAB7A, TSEN2, TLL1, UPK3A, RABEP1, NARS2, BCAS3, SYTL3, GRIN2C, DOCK4, LILRB1, AMPD3, KLF5, HMBOX1, FCAR, RNF19A, DCP1A, GLIPR1, DNAJC5, CRISP2, AADACL3, ADAM9, VPREB1, NOCT, UXS1, FLVCR2, TRIQK, RPRD1B, DPEP2, NFIC, ZDHHC14, TOP2B, SPRTN, EVI5, SHLD1, ANKRD50, HINT1, JARID2, RCSD1, TRABD2A, MDM4, KCNV1, IGF2R, ARC, LTF, CCNYL1, NUAK2, SLC9A9, C1QTNF1, SEMA6A, KLK14, FBXL5, SDK2, TANC2, DCLK3, MYCT1, RGS18, HMGCR, AP1S3, CDV3, DTHD1, ARHGAP24, ADAM19, BTG2, REEP5, RUBCNL, TGM3, CPM, SACK1D, FAM3D, TFCP2L1, ARID4B, HBP1, RSPO4, SIGLEC6, EEPD1, LHX2, RFX3, RUNX2, DMXL2, LIN7A, NDFIP2, CPNE8, S1PR3, SLC16A7, SEC62, TMEM273, CPXM2, DYNC2I2, MBD3L3, SGPP2, SLC35F2, ZFPM2, INTS7, C1orf87, ANKFN1, TMEM45A, APBB2, TCAIM, SOD3, RXRA, TET2, PRDM2, HAVCR2, FCER1A, DOP1B, SIPA1L1, GOT2, PSAP, ABCD3, DHX8, C1QTNF3, PILRA, PSEN1, IPO7, CD300LB, GFOD2, FAM120A, DNAH12, DENND5A, SC5D, CDK8, CHST15, RYR2, OSCP1, HMCN1, AMN1, STK35, SBNO1, QSER1, RGS6, TBX3, CHRM3, MEIS1, REV1, KRTAP10-8, CLEC17A, OBI1, DIS3L2, SLFN11, PARD3, NCALD, MDH2, CCDC71L, ATP13A1, KCNMA1, SET, NICN1, TPRG1, AQP9, CIMIP2B, ASB7, ARSB, EPG5, ESR1, RYBP, TM2D1, PRAG1, MEX3B, ARHGAP15, RCVRN, UBP1, AKIRIN2, LMLN, SAMSN1, HEATR3, NUAK1, KCNJ2, CD44, CDKAL1, TSG101, STK24, SLC28A3, MOB1A, PTPN1, SLC52A1, SNX30, CDH20, SORBS2, CD28, PUS10, TAFA2, UBE2D2, DUS4L, ANKEF1, AAK1, PEX11B, GLT1D1, C15orf40, TWSG1, PLCD1, TM4SF4, RASSF5, TLE1, TMCC3, TRPM2, STXBP3, RNASE6, SLC1A3, ANPEP, MMS22L, PDE4D, TAMALIN, OR51V1, SNRPB2, GSDME, AK2, C5AR2, AZIN1, OR1C1, SLC7A7, TMEM39A, HNF1B, SEMA6B, CD14, PTN, SFRP1, CEACAM6, IGSF23, RUSC2, TNR, INTU, TP53I3, ACKR3, JAG1, PPP1R12B, TLE3, TTK, CALM2, UQCRC1, SMIM20, SETD2, PHACTR2, RNASE4, MYD88, KCNJ6, OR56B4, THBS4, ZNF382, COPS8, PGK2, TMEM182, F12, BNIP3L, KDM1B, MAFB, ATP5MC3, RASGRP4, DNAL1, REV3L, SLCO5A1, PRKACB, PRR12, CPLX2, AP3B1, B3GNT2, CDH1, UPP2, ATG7, FOXN3, DIP2B, LILRA5, GLS2, FAM13A, KLHL30, EP300, ADGRG6, STAC

Column: 12933_2025_2749_MOESM10_ESM.csv--SYMBOL
Genes (1221): PIERCE2, NAMPT, RAB3C, NUAK2, RYBP, CDK8, AP3S2, BFSP2, DCT, FBXW2, TENM4, HDAC4, NMD3, GDI2, DNAL1, EXTL2, VPREB1, NDUFAF6, CACNG6, MECOM, CALN1, PNPLA1, IFT25, GAS7, C5AR2, BLTP3B, DCLK3, S1PR4, CIB3, TMC8, INSC, CRIP3, UTF1, SDHAF3, P2RY1, ARID1A, CLEC4E, NETO2, ARL15, TINCR, ZBTB40, KIFAP3, LRP2, LILRA5, PHF3, SLC30A1, CES1, PTPN1, ALOX5, CIMIP2B, CRACDL, MIER2, PDE5A, PTPN12, ZEB1, CUX2, SLC9A4, TMEM273, SERINC5, TRAF3IP3, LDB2, FGFR1, DAOA, HELLS, WNK1, BCAS2, MPO, DKK1, NTRK3, LVRN, MARCO, HSD17B7, PTGS2, SORCS1, MACIR, SPTAN1, PILRA, TWSG1, OGFRL1, KIAA0319L, SLC25A39, TGM2, DPPA2, RNF112, CDKAL1, SLC4A3, CCL2, GZMB, IKZF2, SRGAP2, CCDC152, CALM2, IRGC, PRKG1, FAM3D, RPAP3, ARHGAP24, ZNF230, LCMT1, NTM, PHACTR2, SGK1, WLS, USP38, RTF1, PTCD2, GPCPD1, AASDH, ENPP6, LATS2, B4GALT5, TMEM106B, RAD18, ADGRL3, NACC2, SUCLG1, MAGEF1, TENT2, DPY19L2, GCNT1, LAIR1, NAV2, OR51V1, ABCA13, SPART, TAMALIN, PLXND1, G2E3, CSNK1A1L, ATAD2, STK24, DUSP16, VPS54, PKD2L1, STT3B, PDE4D, FAF1, SYTL3, MYCT1, TULP4, RGS6, SLC16A7, CERS3, CPXM2, GRIN2C, MEX3B, PRTFDC1, NADK2, KIAA0825, GLRB, CPEB3, PROM1, MDH2, SET, ICA1L, EPG5, RPAIN, LYPD6B, PTN, DTWD1, EMP2, CDK3, CNIH1, OR10T2, EFNA5, SLC52A1, CLRN3, SNRPB2, CD55, PLAAT1, RIPK4, PRKCH, ATP8B1, ARHGEF4, KCNG2, OTULINL, HORMAD2, GOLGA7, TET2, ELOA, MCTP1, DIP2B, DUS2, GCLC, HACL1, ZNF763, KDM7A, ACTL7B, TMEM170B, DOCK2, KRT80, OLFML2B, SPAG9, VPS13A, CCN3, MYBPC1, FAM135B, FBXO9, SMPDL3B, ZFPM2, CD200R1, SLFN11, NDUFS5, MAP4, ACOT12, GIT2, ADAM7, THSD7A, LIMK1, ACVR2A, FOXN3, ALCAM, TBC1D23, S100A11, DOCK4, FAM228A, LBR, MBD3L3, BCL2L11, SLC37A3, RUNX2, PRKACB, NAP1L1, PFDN4, EVI5, SLC38A10, RNF19A, PKP4, TTC39C, ACTL9, TSHZ1, SNN, ZNF443, TREML2, C1QTNF3, LAMB3, CYP3A5, MTRES1, MEIS1, MCL1, BRCA2, HAVCR2, SPDYC, MAFB, REC114, FCGR2B, LYST, PCDH7, NRN1, RBL2, STIP1, ESRP1, NR3C1, RASSF5, HMCN1, CEP192, FOXO1, UACA, NFAM1, TSEN2, C1orf87, SLC2A5, CLEC4A, DEFA4, MMS22L, BICC1, RAD51D, NXPE4, SCARB1, CEP350, MEF2C, SH2D4B, CLINT1, NUP58, CLEC17A, WDPCP, STMN3, ZNF608, TM4SF4, MEMO1, RTN1, TLE1, HBP1, YPEL1, ULK1, TMEM154, TLL1, MBIP, ZNF146, TPRG1, FNDC3B, PPM1H, IGF2BP3, LHX2, ANKRD50, MEGF9, STAMBPL1, ITPK1, MADCAM1, KLK14, FABP7, PTH2R, DSP, DENND1A, SORL1, KTI12, SPEF2, DIAPH3, BEND5, PHF20, SNX30, UBR2, IGSF23, HRH1, GYPC, SULT1B1, APBB2, CCNH, CNNM2, MYD88, CD28, MACROH2A1, SPAG1, RFX3, TFAP2B, STARD13, FAM13A, DEPDC1, RPS19, TRPM3, OBI1, NEUROD1, PRR12, HDGFL1, DCD, SLC25A51, EDN1, ZNF365, DGKI, FBXL5, KCNK9, BCAS3, TBC1D8, QPCT, WRN, RNF7, ADAM10, OSTF1, GNGT2, CLEC12A, TRERF1, CTSB, FOXO3, MARCHF5, ANKFN1, C4orf33, COL23A1, SIRPA, MAN1A1, C8orf34, A2ML1, GRIP1, SEC62, RAF1, TRIB1, GK5, LMLN, RNF217, CLEC6A, ITCH, NSUN7, ANK2, KLF7, SLCO2B1, ATP13A4, LPL, BAZ1A, LAMTOR4, TLE3, RPRD1B, SLC35A4, WDR70, FAM120A, TSC22D2, HLX, CERT1, ATAD1, NARS2, IRF8, GRAMD4, AMN1, GAP43, ARFGEF1, SIPA1L2, TRABD2A, CCDC170, ZSCAN26, UBN2, CCDC71L, INTS10, FMNL3, MSL1, DSC1, USP46, DEFA1B, ANP32E, SBF2, EXOC4, PRR14L, CA4, CHRM3, HNF1B, SLC28A3, S100A8, SESN3, RAB7A, UBP1, MBOAT4, DEF6, PMF1-BGLAP, SNX10, EEPD1, RAB2A, RUSC2, GGA2, SOAT1, ADGRG6, NAALADL2, PRDM7, DBF4, PCSK9, RNASE6, ARC, TGM3, SCN8A, SGPP2, CCDC97, DDX46, LYZL2, RSRC1, PLXDC2, ZDHHC18, ZNF541, NDFIP2, PIK3R5, PLA2G4A, KLHL28, KRI1, SDHD, DYNC2I2, RAD51B, NCALD, SH2D3C, GPR6, CRISP2, HSD17B2, B3GNT2, CYP1B1, INSL5, SLC45A4, RGS18, CCND2, TNRC6B, IPO7, AMIGO2, LRRC25, UBE2W, SHISAL2A, SP100, HAS1, REV3L, ANKEF1, OR1C1, TLR4, CELF3, SNRNP48, KATNIP, TRPS1, INSM2, RABEP1, VCAM1, ERICH1, ORC5, SIGLEC5, TMEM131, STK35, HINT1, F12, KIFBP, ZNF780A, ZNF414, ATOX1, CDH5, SNX27, ARPC2, SLC27A6, RUBCNL, GIMAP5, GAPVD1, LTF, PPP1R9A, GNAL, SCAP, STPG1, THBS4, MGAM, CRYL1, EXT1, MGAT5, QSER1, CTSH, OR10K2, CD163, SFRP1, SRGAP1, SUZ12, AADAC, SIPA1L1, EDIL3, TSHZ3, RIOX2, DOK6, ATP6V1G1, APCDD1, SYT8, SLC35A1, FUT8, REG3G, DAW1, TSG101, IFNK, SHLD1, LMBR1, DHRS9, MTF1, LRRC73, XPO4, DYNC2LI1, PSEN1, SIGLEC6, PTPN2, SLC18A1, FCN1, CORO2B, PRLHR, STK40, BCL9L, CRTC3, MORN4, MACROD2, CBY3, DGCR2, PTPRD, KCMF1, CARD6, MRPL45, STAC, GNL2, GART, ECHDC1, TRPM2, CHST1, AGTPBP1, TBC1D16, SAMHD1, NDUFA12, SETD7, ATG13, SPMIP10, CDK5R1, CPD, CLTCL1, CCDC183, BCL2L15, WDFY4, CCDC149, GLRX, ATP2C1, INTS7, SRFBP1, AP1S3, CDK5RAP2, CD300LB, FABP5, CDH1, PSMA1, CCSER1, LILRB3, SYNPO2, BAIAP3, MYL2, RBPJ, RIGI, MPEG1, DNAJA2, SAA1, ODF2L, AAK1, PTCHD3, WNT5B, OGN, LIN7B, CYP4F8, TBC1D5, SLC8A1, YPEL5, RP1, KCNMA1, GLIPR1, RASSF3, CDCA7L, SUCLG2, HMBOX1, SLC25A34, TXK, PDE8B, RNLS, DOCK7, DACH1, NDUFAF1, KCNJ2, LILRA2, FAM149A, MARCHF8, MYH14, AKTIP, AHNAK, TIAM2, KDM1B, SLC35F2, ADAM9, ST6GAL2, PTAFR, NLRC4, RGS13, STXBP3, SCEL, CNR1, CEP95, AGBL3, LCA5, STIM2, ATG7, VAV3, ZNF254, COG2, LARP1, MARCKS, MIS18BP1, NKAIN2, SULF2, EMSY, DCP1A, IQSEC1, MINAR1, SNRPE, BTG2, ARHGAP12, PUS10, TRIQK, TCP11L2, C15orf40, MMRN1, KIAA1217, NDUFB3, ITGA8, DHRS7, MPZL3, DYNC1I2, UQCRC1, NDRG1, DUT, ANKMY1, CYP2R1, TTBK2, TBXT, PLCB1, H3-3A, FPR1, KCNV1, CCL20, S100A9, TNFSF12-TNFSF13, IL36R, OSCP1, CHD1L, TFCP2L1, ARFIP1, IFNGR1, NFIA, B4GALNT3, ZDHHC6, CCDC66, TOM1, XRCC5, ABCA10, CLDN12, TERF1, FHAD1, FAM227B, SMIM26, GLIS3, CDV3, ANKRD6, ADAMTS3, SAMD12, FCRL1, PLGLB2, KAT6B, RABGGTA, RSPO4, CFAP20DC, KLF4, TNR, FOXL2, LILRB2, FOXN2, DHRS7B, SNCA, HAS3, SBNO1, NUAK1, TTLL5, PPM1B, TMC1, SPMIP3, WDR47, SEMA3D, RNASET2, FARSB, H1-7, IL17RA, DLGAP1, ZNF680, ADAM19, LILRB1, ATP6V1B2, RPGRIP1, YEATS4, LRRN1, SAMSN1, B3GNT6, PHACTR3, SEMA6B, HNRNPD, GRID1, METTL15, ZZZ3, FCAR, LIMD2, UBE2E2, MICU1, LIX1, SC5D, SLC9A9, LBH, CDH23, HVCN1, IBTK, FLVCR2, HDDC2, PKIB, AADACL3, RBM47, SCRG1, KIF13B, STEAP4, RTN4RL2, ZFAND6, TMTC2, SOD3, RAD23B, CYTH1, UTRN, CDH20, CD14, LIPK, INTU, DEXI, SCFD2, HSPBAP1, CASP12, JDP2, SHISA5, RNF125, TM2D1, GPR84, SLC7A7, PLK2, LSP1, KANK4, AKIRIN2, ADTRP, RAP1GDS1, ATG16L1, TMEM52B, TSC22D1, GFOD2, S100A12, SEC11A, IL15, RGS1, USP25, ZBTB37, SHOC2, MCTP2, CEP57, HAL, MYOM1, FLNB, PGK2, CXXC4, TMEM45A, ATM, TCAIM, TANC2, BACH1, AKT3, PLCD1, ARK2C, ZNF282, CPNE4, GPR149, FZD5, STN1, FCHSD2, INA, ZNF217, APCS, CYP4F3, PDYN, EP300, HTRA3, NICN1, CLCA4, HMGCR, ZNF552, PRDM1, NLGN1, PCNX1, PUS3, IMPA2, DOP1B, RAB31, F13A1, EEA1, PIK3CD, RNF146, TMEM182, GPR132, PAK1, CD86, PGCKA1, NIPSNAP2, ACKR3, SAMD4A, BNIP3L, SETD2, FMOD, AP3B1, GSDME, THOC1, ATP13A1, XXYLT1, GOLT1B, ATP8A2, SORBS2, SACK1D, GATB, ALPK1, KLF5, PPP1R17, SEMA3C, SCAPER, SMIM20, ADHFE1, RASGRP4, TMED10, NAGK, CPAMD8, HDAC9, CD44, ATP8B4, BCHE, SH3RF2, LIPJ, ABCC11, PEX11B, TENT5A, PARD3, VAPA, TMED4, BIN1, HOMER3, IFI30, FCER1A, AGO4, OSBPL8, PRRG4, CEP97, ZNF382, MAP3K1, ARSB, KLHL25, EML5, CPNE3, DOCK9, LYPD4, RP1L1, AADACL4, RIMS2, LRRN3, EXOC6, IGSF6, DESI2, PIK3R4, CEACAM6, NBEA, ZNF334, ZNF292, NTNG2, AFAP1, KRTAP10-8, BANK1, PCSK5, PGLYRP3, BCL11B, SEMA6A, COPS8, CAMTA1, NRIP1, EPAS1, REV1, ADAMDEC1, AAGAB, PLEKHA5, C1QTNF1, SGIP1, ZNF770, LHFPL5, GPR141, TPSD1, SMG5, CCDC171, SLCO5A1, ARHGAP15, GLT1D1, KBTBD7, AMN, CTDP1, REEP5, MRTFB, MFHAS1, BOD1L1, TBX3, CCNYL1, SP3, PMS2, AQP9, PLAC8, TOP2B, PRMT2, ARID5B, ZNF558, MYC, ABCD3, SUPT3H, FEM1C, TMEM38A, ZNF804A, AMPD3, JARID2, SNX18, LMO4, MOB1A, RGS17, OLFM4, HEATR3, ATF7IP, SLC15A4, KCTD12, NREP, MMP7, FCGRT, OR56B4, SLC35D4, ZNF845, SCLT1, PRKAR2A, LMNB1, PLBD1, RXRA, DHX8, KMT5A, NOS1, DIS3L2, OTOF, CNR2, INIP, TSEN15, CPQ, KIF14, DTHD1, MYCBP2, CCER1, DAPK2, MGMT, SNRNP27, TMEM39A, LILRB5, NT5C2, TRAP1, DENND5A, PRDM2, GMCL1, MRPL42, SERPINB8, CPNE8, FRMD3, PIK3R1, TANGO6, TRIM14, DMXL2, SPRTN, KLF6, ATL2, LRRK2, GOT2, KLHL30, PRKAG2, FAM177A1, PRLR, ICOS, GRAMD2B, SNX24, TAT, KCNJ15, KCNJ6, BTG1, CHST15, BIK, TP53I3, CPOX, INSIG2, MAP4K4, BNIP5, MRPL33, MME, NFXL1, CACNA2D1, TMEM71, PTBP2, UBE2D2, RNASE4, RBCK1, MRPL48, VSTM1, ARF6, C16orf86, TXNDC12, KANSL1L, PRORP, RYR2, HELT, ALKBH3, ATP11B, PMFBP1, ZDHHC14, IFNAR1, SLC1A3, GAA, SCN2B, CPM, ATG3, INTS15, BIRC3, IQGAP1, LRBA, STARD3NL, SPG21, S1PR3, RBMS1, LPP, ASB7, RNF152, SCG2, SPIDR, ATL1, PGAP2, TMEM72, MDH1, DIRAS2, ZFYVE16, DYSF, TTK, INSIG1, PDGFC, NFIC, COQ2, CLEC2L, ARSJ, PARP12, SMCHD1, CORIN, AK2, ANPEP, CYP19A1, NLRP12, IGF2R, RCSD1, CAMKMT, TAFA2, MDM4, METTL9, DNAJC5, TMEM120B, NCF2, REC8, CEACAM8, PRAG1, OAZ2, CNTNAP5, COL8A2, AZIN1, POLR3B, NOC4L, CACNA1E, PPP1R12B, RTN4IP1, TBC1D9, SLC1A2, PLA2G4E, GRAMD1B, TMCC3, L1TD1, PLCL1, ZBTB18, DNAH12, PRKN, ESR1, CMYA5, GATA3, INPP4B, SMC3, ABCC2, EFCAB6, JAK2, DUS4L, SPRED2, DOCK8, HTR2A, TP73, PLA2R1, CTSS, INTS13, AKAP13, HCAR1, PIP5K1A, TNFSF4, SMAD7, CD48, TMEM252, BCL2L13, UPP2, IPO8, TEKT2, PSAP, CPLX2, LZTFL1, CCR3, HELQ, ANKIB1, ITPRIPL1, JAG1, NCKAP1L, ARID4B, UXS1, CAAP1, SLC39A10, MMUT, RCVRN, OSBPL3, MAP3K3, NOCT, LIN7A, CEP162, GLS2, USP15, FABP12, FIGNL1, PREPL, ACOX3, SLCO4C1, PIAS1, TENM2, TCF7, ATP5MC3, SPATS1, CEBPD, ABCB11, SDK2, RGMA, RNPEPL1, GALNTL6, PDE3A, FKBP9, ACP3, ADO, CFLAR, UPK3A, CLMN, GNAT3, CLDN10, DPEP2, COL24A1, TCF12, DGKB, CD53, BAZ2B, SVIP, GPR22

Column: 12933_2025_2749_MOESM11_ESM.csv--ENSEMBL
Genes (1035): SNRNP48, FHIT, APAF1, NLRP3, SEC62, FOXN3, COPRS, EP300, LILRA5, TM4SF18, C4orf33, KCNJ15, WDFY3, CYYR1, RPAP3, EDC3, PTBP2, SV2C, KLHL25, ADHFE1, YEATS4, CNIH3, SLC8A1, SGIP1, MAP2K1, CD101, SLC16A7, IFNAR1, GRAMD4, ABCB11, FRMD4A, PSEN1, CD86, HLX, GFI1, PBX1, ZBTB40, ATP8B1, GPR18, CYP3A5, ITGB1, DIS3L2, RAPGEF6, EPB41, PLEK, FCHSD2, MAFB, ZNF407, USP15, NSUN7, CLEC12A, LRRC20, CIP2A, SRBD1, ZDHHC14, CELF3, ZNF507, DSC1, CATSPERE, AGBL2, SLC4A3, ARL5B, S100A12, FBXL17, TMTC1, CLEC17A, EMB, ALOX5, SOX30, HDAC9, HNF1B, ST6GAL2, EGLN1, KRTAP19-8, GOT2, EEA1, GALNT7, NCALD, NOS1, TMEM200C, SPAG1, MRPL33, PLBD1, SPEF2, WDR49, SMURF2, LYPD1, DNAAF9, FARSB, GNG10, ARIH1, LHX2, NDRG1, PLAAT2, WLS, NFE2L2, SNRPE, DGKI, LAIR1, TICAM2, AKAP13, OC90, PPBP, P2RY1, KCNMB2, CCNY, CHST1, RASSF5, CD53, MCF2L2, MAP4K4, GRIP1, HDAC4, HHAT, TBC1D8, TPD52L1, RNF144B, CD163, RIOX2, CERS3, FBXL5, BDP1, WNK1, SP100, TMEM266, DENND1A, EBF1, TMCC3, OMA1, SLC38A4, CYTH1, RRAS2, SPIDR, METTL9, BCL6, HLCS, KIF16B, ZCWPW2, SPMIP10, CORIN, TRIM33, FCGRT, CDC42SE2, GAS7, TSHZ3, BTD, CPEB3, SCRG1, UACA, AGFG1, KAT6B, MPEG1, ASAP1, PRKAG2, SCARB2, LPL, SP140L, ZNF263, ZEB1, LINS1, GARS1, RFC3, CBLB, PSTPIP1, ATP11B, NAV2, CBR4, GLT8D2, TFEC, SNX7, DENND5A, KLHL32, BNIP3L, ZNF337, EXOC5, BACH2, RNF13, PDE4D, CCDC152, HMBOX1, MINAR1, SORCS1, SLC1A2, SPOCD1, RAD23B, NDUFB3, MAN1A2, CHGB, LRRC25, FCN1, THBS4, RGS2, ERC1, NLRC4, IFT43, TLE1, EML5, COL14A1, SP3, EPM2A, C5AR2, NIPAL2, C10orf67, MYBPC1, ANXA5, PRLR, ZNF780A, NIBAN1, DTHD1, CXCL6, FER, C10orf90, TINCR, ZNF230, TP73, APCS, ANKMY2, APBA1, AHI1, ECT2L, MDFIC, CYRIA, TBC1D5, ATL2, CNR1, CEP350, TANK, PLCL1, ARPC2, PTCHD3, LAMB1, BTAF1, GLP2R, EIF3E, DMRTA2, RNF112, NRXN1, ALCAM, FKBP9, EIF2AK4, ABCD3, URI1, PRAG1, DAPK2, WDFY4, TBX3, FABP12, REV1, FAM124B, SPRY1, CUX2, AGTPBP1, GRAMD1B, TSEN15, EIF4E, GLS2, ATP5MC3, RIMS2, SCAP, BCL2, ALG9, LPGAT1, NUBPL, EXOC6, ESRP1, TRAP1, TPSD1, MSR1, AADACL3, PREX2, TCP11L2, PUS10, MDH2, CCL20, VPREB1, TRAPPC8, SCN8A, DNAL1, LIX1, CFLAR, PMS1, CAPZA2, GOLGA4, TES, PKD1L1, DUS4L, STAC, ATG5, SDHD, CDH4, DBH, SNX30, RAF1, SLC1A3, FOXI2, MARCKS, GCLC, DHRS7B, PECR, MRPS14, MBD3L3, FAM227B, MCTP2, RAPH1, CAMTA1, ICA1, KAT6A, BTBD7, TMEM252, UBR2, PHF3, CALCOCO1, ABCE1, PDE8A, KDM7A, SMG5, AZI2, NXPE4, CLEC4E, ASB7, TATDN2, FABP5, ATG7, NMBR, CCDC146, PARP8, ADAM9, CCDC149, EVI5, ATF7IP, DNAJC13, TRIB2, OGDH, PRPF18, TRPM2, PTPN2, TBC1D9, RABEP1, FAM135B, RABGGTA, TSC22D2, SDK1, ATP9B, CRIP3, SGK1, IL17RA, BTLA, TNN, SMARCA5, ZSCAN26, HEMK2, GSK3B, PDE5A, SLC30A1, UBN2, MTHFD1L, SPG21, NCOA2, STAT1, ZBTB18, NTM, CSNK1A1L, RABGAP1L, CCL2, TPRG1, PLD1, TENT5A, ESR1, SLC18A1, BLTP3B, RUFY3, SGK3, RTN4IP1, LPIN2, MR1, PCNX1, SETD2, RNF149, RNASE4, HAL, CCDC141, TRABD2A, AHNAK, PKN2, MAP4K3, SLCO5A1, IGSF6, SLC39A10, MRPL42, PIAS2, SDR42E1, CDK5RAP2, DLG1, AZIN1, GPCPD1, PTPN1, FAM110B, ATP23, GASK1B, CEP57, HVCN1, GART, C15orf40, USP25, PIAS1, CES1, AZIN2, IL22RA2, PCTP, NDUFAF6, SBSPON, NUP37, PUS3, RBMS1, UTRN, ST18, APBB1IP, FEM1C, UPP2, SHPRH, APC, DUSP16, ANK2, DSP, TDRD7, MYO1B, ZNF845, RANBP17, MAT2B, ACSL3, PCSK1, SCN2B, GBA3, ERVFRD-1, ERMN, LRRN1, VAPA, KLF4, RNF38, MTMR7, EDN1, SUPT7L, PRR12, PMFBP1, POLN, LYPD4, PAX3, ZNF398, ARHGEF4, STIM2, ADGRV1, CD44, LCLAT1, KCNJ2, BTBD3, SMIM14, CDC50A, RASSF3, RNF146, CDIN1, IBTK, DCP2, SYNPO2, GON4L, CYP39A1, WDR19, TLCD4, ABCA13, DLGAP1, ZBTB20, HRH1, SIPA1L2, UBE2E2, FCRL1, DOP1A, TRIM66, TSEN2, RPRD1B, PPARD, COL6A3, LVRN, ENPP4, FHOD3, RAG2, TMEM168, HAS1, CHAC2, NSL1, NDUFAF7, FAM177A1, ASIP, CRTC3, CRYM, SMIM20, ARFIP1, TMTC2, NUAK2, RAB2A, HELLS, BAZ1A, PGD, TM2D1, KIAA0825, FMNL2, KLF6, RGS1, NEK7, CMYA5, RELN, TLE4, DYNC2LI1, CRACDL, CSMD3, SFMBT1, UBQLN1, MYH14, AIG1, TANC2, RCSD1, HSPBAP1, PPP1R9A, PAG1, ZDHHC18, MED21, UBR4, RAB3C, DGCR2, RALBP1, SOD3, GAP43, LMO4, FAM120B, MECOM, HAVCR2, LIMD2, MIS18BP1, SESN3, BCL9L, RGMA, OXSR1, BBS10, CCDC170, MKLN1, NPVF, HTR1F, GATA3, SP4, SNRNP27, PHACTR2, RNF217, CWC27, NT5E, ATG10, COL28A1, AMN1, CYP1B1, SGMS2, ZDHHC20, INPP5F, SCG2, TMEM154, PLK2, SLC16A12, CCN3, LMBRD1, SLAIN1, KANSL1L, COP1, TRPM1, ITGB6, BAZ2B, TOP2B, IRGC, GYPC, TMEM170B, RBPJ, AMIGO2, GOLGA7, EPC2, AOPEP, RYR1, NEGR1, IRX3, POLR3B, OLFM4, GATB, ABCA1, PPP1R17, A2ML1, PSMF1, MED13, YPEL5, SDK2, CHDH, TMEM217, TRPC1, CREB5, DOP1B, ANKFN1, NF1, OR10T2, SMARCC1, PIGU, MSRB3, MACF1, NCEH1, PHACTR3, HSPA9, RNF2, CTHRC1, PIK3R5, KY, BEND5, TFDP2, DNAJA2, PRDM2, NTNG2, FRS2, ZNF552, SFRP1, CLOCK, ADAM19, PDZD2, CAB39, MYOT, UBR5, CHMP2B, HOMER1, GPR160, SMIM26, ETS1, PIK3R1, CD109, NCOA1, EPAS1, REG3G, HTRA3, VPS13A, RORB, LARP1, FRMD1, AKT3, SAMHD1, MFHAS1, ZMYND11, ZFHX3, DMXL2, MAP2K5, AP3B1, INA, LEAP2, CAMK2D, BCL2L11, CD55, SNX13, TIGD4, SYPL1, ELOA, PDE3B, KCTD9, GRAMD2B, SMIM18, RSPO2, ZMAT3, MYOM1, EMP2, GAD2, SMIM21, IL1R2, COL23A1, FAM168A, WAPL, TBC1D1, SNX10, MYOZ2, OR10V1, OTUD3, LYPD6B, WDR7, SLC25A32, CNTN1, RGSL1, COL21A1, PFDN4, EMSY, PTPRO, ALDOB, SLC25A46, PTH2R, CCDC6, FOXP1, RNF7, SPMIP3, MGAT4A, SULT1B1, TRIM21, ANKRD50, CSGALNACT2, SORBS2, COX18, PAXBP1, TAT, MICU2, TMPRSS6, RBFOX2, REC114, WWP1, HOMER3, SH3RF2, ICOS, GSDME, CPEB4, TCN1, HIPK3, HINT1, TEKT2, CLCA4, STARD13, ZCCHC7, CTSO, PRORP, YTHDC2, ANKMY1, TULP4, IL36R, PLB1, AP1S3, EBLN2, JDP2, MS4A2, AFAP1, KCNAB1, FDX1, STRBP, EFCAB5, KTI12, NDFIP2, MSRA, PDE8B, GPR149, OR52W1, METAP1, B3GALT2, CDK8, ANKRD7, SOAT1, PHIP, LILRA2, DPYD, GNL2, TMEM38B, ARSJ, PPM1K, CLEC4A, MYL2, CDC42EP3, DCLK3, MYCBP2, CDH5, SCMH1, LRRC8C, DOCK4, MAP3K3, PTPRJ, SYTL3, LHFPL5, CYP2R1, SCAMP1, AUH, ARAP2, ANGPTL1, FGFR1, BDNF, MACROD2, TRIQK, RB1CC1, FLNB, PKP4, ZBTB7C, IQGAP1, ECHDC1, S100A9, SUCLG2, SBF2, LPP, PAK1, CD36, C10orf71, SV2B, STOX2, TBXT, IFI30, TGM3, CD1B, SAA1, PHTF2, ATM, RPAIN, SLC7A11, AQP9, AAK1, CPLX2, NETO2, LIN7A, BANK1, STX12, KRTAP10-8, CD200R1, TRPS1, TANC1, DMTF1, NCF2, CCDC62, RBL2, DOCK9, NEUROD1, ZNF648, CPOX, CD28, MRPL32, IVNS1ABP, PRLHR, CFHR4, SH3RF1, FGGY, SLC30A5, HGF, BCLAF1, CSGALNACT1, TMEM182, S100A8, RIGI, ENPP2, EFNA5, NACC2, SCN9A, TSPAN2, IRF8, WDR36, NLRP12, IMPACT, FAM120A, TNFSF12-TNFSF13, VRK2, EXT1, APBB2, TMC1, FMOD, TIGAR, BACH1, ITCH, CPD, B4GALT5, TM4SF4, ZNF608, ANO10, GLCCI1, MAP3K20, AP3S2, SORL1, GLT1D1, CLEC3B, VPS54, FAM107B, KCNMA1, SRGAP1, PNRC1, SASH1, CFAP20DC, RUNX2, NRN1, AATF, OR51V1, ARNT, NOCT, CACNA1E, ARHGAP24, GIGYF2, TMEM39A, PTF1A, BOD1L1, ZNF680, EXOC1, FAM184A, HRH2, LY86, SBNO1, HNRNPD, NR3C1, HDDC2, DAW1, ZFAT, SERPINB3, KIAA1217, H1-7, TENM2, PIH1D2, PRMT2, ST6GALNAC5, FLVCR2, MARCO, ZFYVE9, PPARGC1A, TBC1D4, SLC26A4, PDE1C, GNGT2, PDE10A, CARD18, FGD6, DYSF, CD14, LRRK2, SLCO4C1, REEP5, JPH2, ZNF506, ALMS1, KMO, ZNF292, TDRD5, VPS4B, PCSK5, EPB41L3, DIPK2A, KLHL26, CALN1, NARS2, SPOCK2, CRYL1, STEAP4, NAGK, SGPP2, C1QL2, TBC1D10A, WDPCP, RNGTT, STK35, NSD2, ARL6IP6, PPARG, MRPS22, UBE2E1, C8orf34, NANOS1, GZMB, OTULINL, BTG2, CERT1, GIMD1, FPR1, CPAMD8, CTSH, POU5F1B, GNG12, RALGAPA2, CACNB2, PTCD2, DIPK1A, WDR47, TFAM, RNF152, AKTIP, ACKR3, RCAN2, CPQ, ARL15, ZC2HC1A, RERE, KCTD12, CAPN13, G2E3, ZNF365, ATAD1, TMEM273, RCVRN, CLEC2L, CEP85L, PRKCH, INSIG2, BTG1, LMNB1, LYST, S100A11, SEC11A, TP53INP2, DHRS7, OBI1, LGALS3, TMEM131, UBP1, SDHAF3, CPNE8, SNX18, COMMD10, MPZL3, RSRC1, GPR65, NPAS2, SMAD9, FZD1, NUAK1, BIN1, VPS8, ARB2A, AASDHPPT, PLAC8, JAG1, CLEC6A, SCG3, TMEM192, FRMD3, SRPRA, CTSB, DEFA1B, PDLIM5, MME, SUMF1, NRBF2, CCDC97, SCAPER, FAM13A, ACVR2A, IP6K2, ATAD2, OAZ2, IMMT, INTS10, MBOAT4, ANKRD44, TFCP2L1, MARCHF8, VAMP3, GPR141, VEPH1
